Source: Rummagene, which extracts columns of genes from supplementary tables. Genes are given as human symbols even where the study used another organism, and not in the table's order.

Genes (8): FAS, LPL, TCF21, KLF7, PLIN1, FABP4, TBP, SREBF1
Column: fphys-10-00458.nxml--Gene
Caption: 2008 [ΔCT = CT (target gene) – CT (TBP)]. Primer sequences are given in **Table 1**  qPCR primer sequencesTCF21PPARγC/EBPaA-FABPLPLPLINKLF7SREBP1FASTBPA-FABP-ChIPLPL-ChIP

Paper: PMC6489524
